Paper: PMC9672319
Gene lists read by software from the paper's tables and supplementary files (Rummagene). Names were converted to human gene symbols, whatever the organism studied; row order is not kept.

Column: fphar-13-1053610.nxml--Gene_name
Caption: States. All results were processed by the double-delta method (2−ΔΔCT). Primers are provided in **Table 1**  Primers used in this studyGAPDHUGT1A9UGT1A1NRF2PXRCARAHRPPAR-αHNF4αFXR
Genes (6): AHR, GAPDH, NR1H4, NR1I2, UGT1A1, UGT1A9
